Paper: PMC11344283
Source: Rummagene, which extracts columns of genes from supplementary tables. Genes are given as human symbols even where the study used another organism, and not in the table's order.

Column: MCO2-5-e694.nxml-TABLE_2-PTKs
Genes (13): ALK, BCR, BTK, EGFR, FGFR1, FGFR2, FGFR3, FGFR4, FLT3, KIT, NTRK1, RET, ROS1
